Paper: PMC3579934
Source: Rummagene, which extracts columns of genes from supplementary tables. Genes are given as human symbols even where the study used another organism, and not in the table's order.

Column: pone.0056931.s007.xls-CASE1_1_month_post-HCT-Unnamed_3
Caption: case 1 and 238 CpG sites (226 genes) in the case 2 (Figure 3) (**Data Set S1**)  Promoter DNA methylation profiling using bead arrays and differential methylation analysis after HCT.(XLS)  Click here for additional data file
Genes (204): AATF, ABHD16B, ADCY10, AIM2, AMT, ANGPTL5, ANXA4, ART4, ASL, AXL, BTBD3, CA2, CASP6, CBFA2T3, CCDC106, CCDC57, CCNDBP1, CD302, CD59, CD72, CD79A, CDK11A, CELA2A, CELA2B, CELSR1, CETP, CFI, CHODL, CKMT2, CLDN20, CLEC4C, CMTM8, CRAMP1, CRMP1, CSNK1E, CSRP3, CTNNBL1, CTSE, DDX28, DEGS1, DENND2D, DENND3, DHX8, DNAAF1, DNAH3, DNAJA4, DOK3, DRC7, EFNA3, EGFL7, ELN, ENTPD4, EPB41L3, EPB42, EPHA2, EPHX1, EPO, ESM1, F2RL2, F2RL3, FBN2, FBXO3, FCGR2A, FCGRT, FGD2, FLT1, FYB1, G0S2, GALNT5, GATA4, GCNT2, GDF2, GLRB, GPR171, GPR183, GPR21, GPR25, GPR26, GRB7, GRM7, GYG2, H2AC11, HBB, HBEGF, HEMGN, HOXB2, HOXD11, HPX, HSPB3, HSPB6, HTRA4, ICAM2, ICAM4, IL21R, IL2RB, IL4I1, ILRUN, IRS2, IRX2, ITLN1, KCNA2, KCNA3, KCNC1, KLF1, KRT72, KRT79, L3MBTL4, LARGE1, LGALS4, LMO2, LOXL1, LRPPRC, LTA, LTBP3, LTC4S, LYL1, MACROH2A1, MALL, MANSC1, ME1, MIA2, MMP14, MPHOSPH9, MYL4, NCF1, NEFH, NFE2, NPR2, NPTX2, OXA1L, P2RX1, PCK1, PCOLCE, PCSK6, PDE6H, PFKM, PGLYRP2, PHACTR2, PLAAT1, PLOD2, PPP1R13L, PPT2, PRRT2, PSPN, PTAFR, PTPRG, PTRH2, PXDN, RAB34, RAB36, RGS7, RIPOR1, RNF126, RPL10, RSPH9, RTEL1, RXFP4, S1PR3, SDC3, SEC31B, SFRP1, SH3TC1, SLC13A2, SLC25A15, SLC39A4, SLC43A3, SLC67A1, SMYD4, SNRPA, SOCS2, SOX1, SP140, SPI1, SPTSSB, STAB1, STAR, SUSD1, TMEM116, TMEM147, TMEM86B, TOMM70, TP73, TRAF1, TREML2, TRHDE, TXK, TYROBP, UTS2, VANGL1, WBP1L, WDR20, WNT2, ZBTB11, ZNF135, ZNF19, ZNF207, ZNF385A, ZNF454, ZNF471, ZNF48, ZNF574, ZNF688, ZNF710, ZSCAN31

Column: pone.0056931.s007.xls-CASE1_6_months_post-HCT-Unnamed_3
Genes (67): ABI3, ALG13, AMY2B, ARID3A, B3GNT3, BRCA2, CA6, CCDC57, CCIN, CD79A, CEACAM6, CNGB3, CSF3R, CYSLTR2, DHODH, DNTT, ELANE, ENTPD1, F12, FCGRT, GNLY, GPR183, HIPK3, IFNA1, IL19, KDM4A, KERA, KRTAP4-2, LGALSL, LPO, LST1, MAGEA4, MPHOSPH9, MS4A6A, NCF1, NECAP1, NKG7, NR5A2, PARP15, PLD3, PLSCR1, PNPLA2, PRB2, PRF1, PRG2, PUM2, PXDN, RAPH1, REG1B, RGS6, SCEL, SERPINB5, SERPINF1, SH3TC1, SLC10A2, SLC43A3, TAF1D, TARDBP, TCAP, THG1L, TOMM70, TRAF1, TSPAN16, TXK, VSIG1, ZNF467, ZNF671

Column: pone.0056931.s007.xls-CASE2_1_month_post-HCT-Unnamed_3
Genes (213): ABCC2, ACOT11, ACYP2, ADGRE3, ADPRH, AGXT, AIF1, AIM2, ALKBH1, AMT, ANGPTL5, ANXA3, AOC2, APOC4, AQP9, BLK, BMP15, BMX, BPIFA1, BRD4, BRDT, CA6, CASP10, CASP6, CCIN, CCL21, CD22, CD3D, CD3G, CD53, CD72, CD9, CEACAM3, CEACAM6, CEBPE, CFP, CKMT2, CLEC12A, CLEC5A, CLEC9A, CLIC1, CLPS, CPA4, CPNE6, CRHBP, CRTAM, CSF3R, CSGALNACT1, CTSG, CUL4A, CXCR3, CYP7B1, CYSLTR1, DEFA1, DEFA5, DEGS1, DENND2D, DHODH, DNAH3, DOK3, DOP1B, DRC7, DRP2, DYRK4, ECRG4, ELANE, ELOVL3, ENTPD1, EPN3, F12, F2RL2, FAM13A, FAR2, FASLG, FCGR2A, FERMT3, FFAR3, FGD4, FGF11, FOXS1, FYB1, GALNT3, GATAD2B, GHDC, GIMAP4, GIPR, GLRX2, GNLY, GPLD1, GPR183, GPR21, GPR87, GSG1, GSTP1, H2BC17, HCAR3, HIPK3, HK2, HP, HPR, HSPB6, HTRA4, IFI44L, IFNG, IFNGR2, IGF1, IL10, IL19, IL27, IL2RB, IL32, IL33R, INHBE, IPCEF1, ITGAM, ITGB1BP1, ITK, KCNE1, KCNQ1, KLRD1, KRT36, LAIR1, LCN2, LDB1, LDB2, LGALSL, LIMS1, LMO2, LOXL1, LPAR4, LPIN2, LPO, LRG1, LRRFIP1, LY86, LYZ, MFAP5, MS4A3, MST1, MTAP, NFE2, NLRP3, NOX1, NR1I2, NUP50, OLAH, P2RY14, PAQR7, PARVG, PC, PDCD1, PFKFB1, PGLYRP1, PILRA, PLAAT5, PLCB2, PNPLA2, POR, PRDM2, PSCA, PTAFR, PTCD2, RALGDS, RITA1, RNF217, RNF25, RPS6KA1, RPUSD3, RSPH6A, RUNX3, RXFP4, S100A5, S100A9, S100P, SFT2D3, SFTPD, SH2D1A, SH3BP5, SH3TC1, SLC22A12, SLC37A1, SLC45A1, SLPI, SOCS2, SPI1, ST6GALNAC1, STARD6, SUN5, SUSD1, TIGD2, TM4SF19, TP53I3, TP63, TRAF1, TRHR, TRIM16, TRPM2, TRPM6, TSGA13, TSPAN16, TYROBP, UBR7, VHL, VSIG4, VSTM1, WBP1L, WDSUB1, XBP1, XCL2, ZEB2, ZFYVE19, ZNF143, ZNF688

Column: pone.0056931.s007.xls-CASE2_6_months_post-HCT-Unnamed_3
Genes (34): AGTR2, ALG13, ARHGAP9, BABAM2, CA2, CCT8, CDK11A, CLEC12A, DEFA1, DEGS1, DLGAP5, DRP2, EPN3, FCGR2A, GPR87, GSG1, H2BC17, HCAR2, HCAR3, HYAL2, LGALSL, MPHOSPH9, PTPRG, RASL11A, RPUSD3, SLC22A12, STARD6, SUSD1, TNF, TOMM70, TP63, TRAF1, UCN2, VTN
